Gene lists read by software from the paper's tables and supplementary files (Rummagene). Names were converted to human gene symbols, whatever the organism studied; row order is not kept.

Genes (265): NDUFB8, CACNA1B, MTNR1B, ALK, ADAM33, C5, PRSS1, ABCB1, SLC16A4, CA2, GART, NT5E, PROZ, KYNU, AKR1C2, COPG1, NDUFA6, GNAI1, SLC25A18, PPP1CC, MTRR, BST1, TBXAS1, TF, CBR1, NMNAT1, PLOD1, CYB5R3, TAS1R3, KCNJ12, BPI, CHIT1, KYAT3, AOC3, TCN1, GATM, MMAB, PLAT, TGM3, PYGL, SIRT5, NNT, HMOX1, BAAT, RHOA, PFN2, CD33, NAGLU, CSF2RB, IARS1, SERPINB2, SELE, MEFV, PDHB, HRH4, CDK1, MAT1A, DNPEP, CKMT1B, ALDH2, PPP3R1, FGFR3, PADI1, CYP1B1, ADH1A, IDH1, IFNB1, SPR, GNPDA1, NTSR2, ADORA1, LGALS7, NOS2, LTF, CD209, PDGFRB, SLC16A8, SUMF2, SPTLC1, DHFR, HSPA8, NTRK1, TCN2, ADH5, ATP4B, GLP1R, HTR2B, CYP3A4, TYMS, ARG1, SLC13A1, GSTO1, ELANE, CLC, GLUD1, PF4, VARS1, MMP9, TPO, CCL20, HINT1, NPR2, ALPG, CLCNKA, MAT2A, SLC6A4, LGALS7B, TUBA4A, SDHA, CCND1, AVPR1A, IL1B, MMP8, SERPINA5, APCS, CASP7, PDE5A, CBS, KYAT1, CLPP, ITGB2, APAF1, ABCC2, SLC12A7, CPB1, MCCC1, BBOX1, PHGDH, GALNS, MMP2, GCAT, POR, ORM1, ACSS1, CHRNA2, COG8, A2M, TGM7, EPHX2, CACNG1, PLG, ATOX1, GALK1, WARS2, PRSS3, LDHAL6B, CROT, SLC6A2, PKM, F11, DHCR7, CD80, HSD3B1, C1QA, GABRR1, DRD3, SLC6A3, SCTR, GBA1, CDC25B, HAL, AKR1C3, FLT1, AQP1, THBD, SCN3A, ABCC8, PDGFRA, TAS1R2, PPCDC, FKBP3, NR5A1, REG1A, DGKD, GLUD2, FASN, CYSLTR2, GNMT, RNASE4, ASIC2, CASP1, GCGR, KIF1A, PLIN3, F2R, CYP2R1, GGT1, MCCC2, C1S, EGF, OXTR, FARSA, ACP3, HK1, FARS2, ASPA, GOT1, ASL, CYP4A11, ATIC, PROC, PDE9A, CFB, ALDH7A1, SLC3A1, CKM, GRM3, HSD17B3, IL3, MTHFD2, NARS2, GRB2, GPX6, AARS2, SDSL, CARS2, GRIN2C, SRR, KLK1, IDO1, AGT, RDH8, PCTP, SERPINF2, MMP12, AKR1C1, PCK1, ALDH4A1, ACE2, ABCC4, IL1R1, PLPBP, GHRHR, CA12, GZMB, CES1, SLC19A3, NEIL1, VDAC1, DUT, OPRL1, AHCY, PTK2B, PLAU, GSTM1, PLA2G10, GABBR1, ASNS, CYP2D6, SERPINA6, HTR1F, ACAT2, GMPR2, CTSG, CTSV, ODC1, XDH, CYP2A6, GSTP1, SLC44A3, ITGA2B, HSD3B2, AGXT2, ECI1, CDA
Column: gb-2011-12-7-r63-S3.XLS-macaque_SNPs-Table_S6_SNPs_in_drug-target_protein_domains_rhesus_macaque
Caption: To study this, we used 962 identified nonsynonymous SNPs within the coding regions of 48**3**  Additional file 3Table S6. SNPs in drug-target protein domains  Click here for file

Genes (166): BAAT, TYMS, EGF, DHCR7, GATM, CES1, KLK1, GPX6, ITGB2, PADI1, PKM, GGT1, PTK2B, CYP3A4, GLUD2, CLC, MCCC2, MEFV, GCAT, C5, AGXT2, NT5E, SLC6A4, CYP4A11, ABCC2, SERPINA6, ABCB1, CA2, ALPG, TBXAS1, PRSS3, CKM, CCL20, PDE9A, ASNS, ACE2, CFB, RHOA, OXTR, GHRHR, KCNJ12, AQP1, ADAM33, NDUFB8, PHGDH, CLCNKA, MTRR, IDH1, NARS2, AKR1C1, FASN, PLOD1, PDHB, TCN1, GSTM1, MCCC1, SLC6A2, ALDH2, PF4, DUT, ASIC2, VARS1, XDH, HSPA8, ABCC4, LGALS7, AKR1C3, PFN2, CBR1, GSTP1, CD33, NPR2, SERPINB2, PLG, CYP2D6, GLP1R, LDHAL6B, SCN3A, BST1, NEIL1, CASP7, SCTR, PPCDC, SLC13A1, PROZ, HSD3B1, MTNR1B, TCN2, GZMB, ACP3, CDA, HINT1, APCS, C1S, PLAU, HSD3B2, SERPINA5, SLC16A4, GSTO1, SLC44A3, ASL, PRSS1, BPI, CACNA1B, MTHFD2, DNPEP, OPRL1, ADORA1, SLC16A8, TPO, PYGL, ADH5, LTF, CROT, GBA1, PLPBP, SDHA, SELE, AHCY, GART, NTSR2, RDH8, MMAB, HAL, GRM3, ALK, AOC3, PLAT, PCTP, ACSS1, GNAI1, PLA2G10, SERPINF2, CYP1B1, NTRK1, WARS2, ASPA, ITGA2B, CBS, AKR1C2, TF, CHRNA2, GMPR2, KYNU, F2R, CYP2A6, HMOX1, CCND1, CYB5R3, ORM1, MMP2, THBD, CACNG1, FGFR3, GALNS, ATIC, A2M, MMP9, ALDH4A1, HRH4, PPP1CC, PCK1, EPHX2, CHIT1, ADH1A, SLC6A3
Column: gb-2011-12-7-r63-S3.XLS-human_genes-Table_S6_SNPs_in_drug-target_protein_domains_human
Caption: To study this, we used 962 identified nonsynonymous SNPs within the coding regions of 48**3**  Additional file 3Table S6. SNPs in drug-target protein domains  Click here for file

Paper: PMC3218825
